Paper: PMC4356688
Source: Rummagene, which extracts columns of genes from supplementary tables. Genes are given as human symbols even where the study used another organism, and not in the table's order.

Column: ott-8-567.nxml--Gene
Caption: polymerase chain reaction (PCR)–ligase detection reaction assay with the primers and probes listed in **Table 1**  All the primers and probes used for genotyping of miR-SNPsXPO5RANGEMIN4TNRC6BGEMIN3Dicer
Genes (6): DDX20, DICER1, XPO5, GEMIN4, RAN, TNRC6B
